Paper: PMC6428685 (part 4 of 6)
Source: Rummagene, which extracts columns of genes from supplementary tables. Genes are given as human symbols even where the study used another organism, and not in the table's order.

Column: NIHMS1003476-supplement-Data_S2.xlsx-imPC_vs_imSMC-GENE_NAME_1
Caption: RGS5, MCAM, and CD248 with no or minimal upregulation of SMC genes (Figure 3E; **Data S2**)
Genes (2320): GPC4, FMN2, PRKG1, TIPARP, FERMT1, MKNK2, RBBP8, RPRD1B, SLC25A12, ZNF880, SFT2D3, RORA, IPO4, FBXO17, OGDH, NDRG1, ZNF680, SFXN1, RCAN2, TPX2, DNASE1L1, SLC41A3, OLFML2A, MTMR10, FAM43A, RTN4, CPNE8, TOP2A, XPO5, PITX1, DYNLT2B, ATMIN, OTULINL, NOTCH3, SH3D19, MDFI, MEGF10, FRMD6, SLC46A3, JAK2, RAD51, TSPAN13, ANO3, CRIP2, CBS, OSBPL5, KIF4A, FSTL5, KLHL4, AUP1, CCNF, SLC25A13, CHN1, ALDH1A3, TRAK1, AGFG1, CALM3, STAR, NT5E, DRP2, LYST, FXYD6, CD69, ADAMTS16, TRIM5, TIAM1, CXCL1, LRIG3, TSPAN12, GDF6, DPH5, ANKAR, APOBEC3C, TCEA1, SESN3, ARHGEF6, JMY, DPP3, THY1, LDLRAP1, TWSG1, ARHGAP18, TACC3, MEX3A, MFSD6, SNX2, SGK3, IGF2BP1, JPT1, BCKDHB, MT2A, POLQ, ADAMTS3, RALBP1, NCAPG2, INPP5B, ITM2B, ZNF549, RSPO2, APLF, ADGRL4, MSRB1, FUCA1, ITPR1, ARL8B, FGF2, PPIF, ATXN1, SHCBP1, ZNF800, TTK, GRPR, HOXC8, SNRPA, PPP2R2B, CSMD3, DPF3, SLC5A6, PVR, AIG1, ALDOC, PDK4, MYRF, ENPP1, PLEKHA3, GPCPD1, DHRS2, ARL4A, NUDT7, GUCY1A2, BCO2, H2AX, PPP3R1, ARNT2, TOX2, CTHRC1, TMCC3, GNL3L, MST1, SETBP1, COL4A6, FBXL13, HJURP, CCNB1, POLR1G, BCAS4, CYRIA, PLEKHH2, CEP152, OAF, UBE2S, SAT1, EIF5A2, COL16A1, PXDN, ISCA1, FASN, POSTN, RUSC2, SRPK1, INHBB, NPC2, MRAS, CBX7, LTBP3, ARSG, NLGN2, TFAP2A, KCTD3, KCNS3, CPEB3, MASTL, EPHB2, SUCLG1, RGPD5, LHX1, CCDC80, ANKRD1, SLC6A8, OTUD1, SLC2A6, PTGFRN, THAP6, PCDHB12, TEK, GATAD1, ETV4, CEBPD, PDE3B, ACYP1, PPP1R3B, MMADHC, TIMELESS, SESTD1, MGAT2, MRPL1, SP100, KLF9, DOCK11, MKRN2, GPN1, MOV10, TICRR, LRRC3, CHST2, ZNF331, PLA2G4C, SPART, DAAM1, SEMA3F, PDE4A, SDSL, ARHGEF28, TBC1D4, ULK2, AFF3, LRRC17, MTCL3, ACSL1, CCDC18, RAB1A, CHD7, GFPT1, NBPF3, RAP1B, SOX12, CEP85, TUBB3, MRTFA, DSC2, FAM135A, TBC1D2B, PXYLP1, PARM1, SNAPC1, EGF, ZFHX4, SMPDL3A, MTMR3, SNCAIP, CLIP1, PYCARD, RAD1, TBC1D15, NUDCD2, FBXL20, YIPF4, ARID3B, PER2, CDCA7, PODN, APCDD1L, TCEAL3, ATP1B1, PMP22, SLC44A5, COL15A1, STXBP2, SYPL1, FAM117B, PRPS2, FPR3, PELO, ARHGAP5, TUBB4B, KLF11, FRAT2, NR1D2, AXIN2, CEP89, COQ10B, GAREM2, RAD54B, ZNF419, FLRT2, EPHA2, PFN1, CRISPLD1, BUB1, SNX30, MCM4, MTUS1, USP51, ADGRL1, C1QTNF5, PATJ, KIAA0513, TNFAIP2, ITGA11, SPOCK1, COMT, ADCY7, MYO1B, INPP5A, PRR11, LYPD6, LRRC1, EZH1, HECW2, TSC22D3, INHBA, MLEC, TUBA1B, INKA2, PIEZO1, PDIA4, DDR1, COL25A1, CIP2A, HIF3A, EFNA5, HMGCS1, PBK, KCMF1, TMEM176B, ITGA8, MGMT, SEPTIN6, MMP1, CCN1, TLK1, IAH1, ZNF395, NUF2, MARCHF9, KIF3B, SP140, MAP4K3, HOXB8, RACGAP1, NOD1, PCYT2, ANXA4, SDC2, SEMA3E, TM6SF1, N4BP2L2, DPYD, IPO5, CNNM1, SFRP1, ARHGEF26, NAA15, SPC25, TMEM150A, JCAD, NCAM1, MLKL, STAT2, NR4A1, KLHL15, CERS6, DLGAP5, OPN3, CREBZF, AOX1, SIMC1, PLAAT3, MBIP, STAT5A, HS3ST3A1, EGLN1, HMGB3, MAGEA2, LRIG1, BTC, RBL2, PAPPA2, LGALS1, ARMCX2, DUSP5, TAPBP, TMBIM4, TRANK1, RCOR2, EFNB1, APOL3, UBA7, SUV39H1, P4HA3, CHRM2, ARHGAP19, PSRC1, ATG2A, IGFBP3, POLR1F, CD24, SOBP, HOXC10, GPR17, GRAMD1C, PKMYT1, SH3TC1, CWC22, BMPR2, SYT4, PCLAF, IL18R1, DZIP3, SCN2A, TNFSF4, MMS19, DENND10, POLM, GABARAPL1, STC2, EZH2, LIMD2, AMOT, FDFT1, ZSWIM8, ITGA4, NDUFA9, CHIC2, PRSS35, PCMTD2, ZNF462, FAP, CCNL1, UBE2F, ASNSD1, STING1, DYNC1H1, ACSS1, PCDHGB7, ZWINT, ARHGAP20, TSPAN14, ADAM12, POLR3G, SUFU, GREM1, BCL2L2, TPRG1L, MIMS2, PTTG1, USP54, MAP2K6, SOCS6, DRAM2, ELOVL1, TCP11L2, SLC38A4, ASF1B, VANGL2, SHC3, IQGAP3, CRBN, STARD5, FLT1, TM9SF4, MOB3B, ATG16L1, TROAP, FOXN3, CSGALNACT1, MYBL2, RIN2, STBD1, SEC23B, FKBP1A, ZFP69B, CCDC3, HECA, TRIB2, FZD1, CIT, ENG, PNPLA7, NSDHL, BEND7, TNS3, GAREM1, MT1X, CDCA8, BCL6, IFI30, MTHFD2, AKR1C3, PCK2, CENPL, COLEC10, MERTK, RGS2, KIF18B, COL18A1, NR2F1, ROM1, TLR4, PCOLCE, NUDT4, CTDSP1, SCN3A, TMPO, FOXO1, ART3, MCMBP, DAZAP1, TMEM35A, SPARC, PIM1, ASPM, SLA, PCDHA3, GASK1B, BMP8A, IFNGR2, ARHGAP24, SQLE, SLC35D2, E2F7, KIF14, IL7R, ABCC5, IL1R1, DNAJC21, SLC7A7, PGD, EMILIN1, RBM47, SOX13, DDIT3, CA8, SVEP1, IL2RB, ELOVL6, HMGA2, HECTD2, RAB12, CES1, MYBL1, PITX2, MAN1C1, PPL, TPD52, VGLL3, RASGRF2, STOM, SIPA1L2, COL13A1, CSNK1G2, SNPH, FLRT3, CRY2, CEMIP, ZNF12, SERINC2, MMP2, ENC1, TXNRD2, MCM8, ZNF302, NDUFC2-KCTD14, PPT2, SUSD1, ZHX3, KALRN, MDH1, CDC25A, MKI67, SBDS, AMOTL2, NDRG2, PAMR1, KIF2C, RIN1, FOXO4, STAT5B, CBLB, DIXDC1, TMEM169, SLC1A4, SLC52A2, GLYCTK, PAN2, HOXB6, TMEM140, PRLR, PPP1R3C, ITGA6, ALDH5A1, FYCO1, PIK3IP1, MITF, PACC1, PCDHGC3, AK4, NREP, SNX4, L3MBTL3, CDC6, NHERF1, MEGF9, CBR1, SOCS2, MAP3K6, NKX3-2, ARHGAP22, HTR2B, KDM4A, RBM24, CETN2, CAP2, WDR77, EPHB4, ELL2, GNPDA1, LRRK1, SPTLC3, JAKMIP2, GPSM2, PRDX1, RNF114, ADAMTS7, HOXD8, JADE3, SLC1A7, LARP6, DNAJB2, SLC38A2, MAP3K5, PHKA1, STXBP6, WDR19, ST3GAL2, TRIM68, CLIP4, MGARP, F2R, BPGM, RMI2, PRDM11, AGPAT5, GPRC5B, STARD13, SYNM, GFOD2, NECTIN1, NEGR1, PLPP2, ORAI3, ALDH7A1, PRTG, TBC1D19, RND3, RESF1, KCNMB4, HEMK2, CARD11, TANK, NELL2, FBXO4, PLD1, DNAJB12, CHRDL1, NARS1, CD55, GPRC5A, STON1, SLFN11, CHCHD2, RUMY2, SH3KBP1, PEG10, C1QTNF1, ARPC1A, SLC29A2, RRM1, ARID3A, KANK2, FBXO8, ADAMTS5, ANKZF1, AMN1, CCDC88C, DTNA, APOL1, NR5A2, PIMREG, IQCK, TSPAN31, HS6ST2, PPP1CB, ADORA1, ZSWIM4, PAFAH1B3, DIAPH1, PLAU, STK10, TLCD2, FBN2, TCP1, CARD10, CPQ, HOXB3, CDC7, PTER, ICAM1, ZNF25, ROR1, ZFAND5, ANKRD44, ST7, PRKCZ, SPRY2, DNAJB9, ABI3BP, RDH14, PCBP3, RIPOR3, GATA2, CLMP, NRG1, RNASEL, BLM, RASL11A, BNIP3, RARB, TTLL5, EEPD1, EHD3, NUSAP1, DCBLD1, TMEM47, SEPHS1, RECK, PLAUR, FBXL3, CBX6, PAK1, ELOVL2, CASK, TUB, ZNF777, NMI, TAX1BP1, SYTL4, NSD2, APOBEC3B, JAZF1, SGMS1, SPATA18, MAP3K20, AMY2B, NCLN, NUAK1, TMEM86A, RTL5, TBX2, IDH2, SLC38A6, DNM1, ADO, SULT4A1, TMEM43, ARG2, FAM89A, EXD3, NDUFAF7, MMP16, LMOD1, TP53I11, PALLD, PCNX2, STOX1, DAPK1, CD44, FBLN5, SMIM3, PRC1, TMEM97, NCKAP1, HDAC9, TRPV2, THAP8, EMP2, ZNF140, SKIL, CDH13, HMGB2, ABRACL, CPT1A, PWP1, CLSPN, FAT1, SMIM10, PGAP4, TM4SF1, CCNA2, PLA2R1, REV1, KIF20B, LRRC8C, EXO1, FSTL1, NDRG4, PTGS2, ZBED4, EPAS1, CDKN2C, NIPAL4, ROR2, RHOF, NXN, TET3, RETREG2, NRCAM, PLEKHM2, CDH2, BCL2L11, TNFSF11, SCD, DSP, SLC6A17, SLC49A4, CDH4, HTR7, SLC1A1, PRICKLE1, CALCOCO2, NFYB, RABL2A, SOX9, C1RL, CMKLR2, KDM3A, GNB5, GTSE1, TMEM18, UBASH3B, PTPRM, PPP1R21, ZNF853, VAPA, ZYG11A, GGH, GPC6, UBE2T, OSBPL3, PCDH10, LRRN4, RPS6KA2, NEFM, CALCOCO1, ALDH1B1, PLA2G4A, S1PR1, TTYH3, CSAG2, INPP4A, USP38, HIBADH, OLFML2B, EMC1, INPP5K, CDH11, MZT1, CMIP, DOCK10, CLIC1, SHC2, ANKRD12, EDN1, TRPA1, CENPI, PPIL3, TMTC1, SV2A, LMBRD1, PHACTR2, NOG, SEMA6A, ATG13, PDE7B, IQUB, TEX261, SATB1, EMB, STAT6, GNG2, PTBP1, NKX2-3, SLC31A1, STIMATE, TMEM44, IGFBP2, EBP, CYP3A7, CD248, ASIC1, TMBIM1, KRTAP1-5, MYO10, MGAT5, FBXO41, AEN, ACTG2, B4GALT6, ARHGAP11A, APOO, CPT1C, WT1, CASP7, SETDB2, PTPN14, ZDBF2, ABCC9, MSC, ESYT1, STK36, FRMD4B, KLHL23, PLAG1, EBF4, TTF2, LBR, FMO3, HMMR, ALPK2, ACP1, ANGPTL1, PTGER2, SSC5D, SHMT1, GPR155, GALNT2, GALNT15, POLB, KCNMA1, GLRB, SLX4, C1D, SHC4, PIAS4, LAMB1, COPS8, NEFH, COL21A1, PLCE1, RHOQ, MDK, CSPG4, TRIM63, CSAG1, FZD7, SLC20A1, PCSK9, UNC5B, PPP1R13L, LTBP2, BMF, ODC1, KRT18, SCN8A, CENPA, SLC4A5, RANBP3L, CYB5A, WDR72, E2F5, LUM, DMD, IRS2, ARHGAP12, CYP26B1, SYK, INSR, CHST11, CHODL, OLR1, G0S2, ZBTB21, ADAMTS15, DSC3, CD320, TERF1, JDP2, CDKL1, JAM3, FOXO3, ZNF554, FRMD4A, CIAO1, AGAP1, SLC1A2, ERCC6, CCDC50, CORO2A, TLR3, TK2, PPP2CB, ZFHX3, PTPRF, CCDC91, CD302, SUCNR1, MXI1, ALKAL1, PRR16, CKAP2, MAP3K8, FHL2, SLC25A4, TNFAIP8, RASL10B, EFTUD2, CSGALNACT2, ANKRD33B, EGFLAM, KRT19, CCNL2, ROBO1, ZNF503, AP1B1, GPR173, ZNF558, LDOC1, MXRA8, TPCN1, ATG9A, POLA1, RIOK3, CDC45, RGS4, RAMP1, ZNF354A, ORMDL1, DNAAF19, NOX4, WDHD1, NLN, ZDHHC1, SLC25A36, PLOD2, TES, EGR2, CENPK, HMGCR, SELENOW, B4GALT4, RPAP1, FAM13A, NYNRIN, RIN3, PBX3, FKBP3, NOMO1, MPPE1, SORCS2, F2RL2, TRAM1, UST, ARHGAP6, UNC50, FKBP5, PDE4B, PARP12, TRNP1, ALKBH5, TBC1D2, KIF23, IFI44, SSB, ZRANB1, BMPER, ITGA1, HERPUD1, RAC3, TP53BP1, ADSS1, SLC43A1, RRM2, LMF1, NFE2L2, PNRC1, SLC25A14, ALPL, ALG5, ARHGEF3, FADS1, VDAC3, PTPRD, OSBPL10, FGF12, TTLL7, TGM2, CLCN4, NFIB, CD83, TIMP4, B3GALNT1, FGD4, PAPPA, NDST3, C4B, KIF26A, CDCA7L, ADK, PCDHA5, TMEM119, HOXC6, RILP, ATAD3A, NEK2, NXPH4, SF3B3, WDR76, KNL1, CNN1, SH2D4A, PACS1, STC1, EMILIN3, DONSON, NKX3-1, OMA1, PDE6B, EIF3I, DDAH2, PGRMC2, LPAR1, MIS18A, TMEM200A, IGF2BP3, CDON, TGFBR3, EIF5A, TSPYL5, DENND2A, STK40, IRS1, GSS, AJUBA, AP1AR, KIF11, PRELID3B, NOTCH1, QSOX1, CAPN7, PLEKHH3, CD99, KDSR, PGGHG, DPYSL3, GTPBP2, BRI3BP, MAD2L1, DHFR, SGIP1, PRICKLE2, SLFN12, SEZ6L2, TIMP3, HEPH, PROM2, KLHL24, EEF1A2, PELI2, GPNMB, LMCD1, CDCA5, STK32B, PARP6, CCNJL, LITAF, TXNDC16, GCNT2, PLEKHA6, EARS2, THNSL2, CHMP2B, MLLT6, C3AR1, TNFRSF11B, THBS2, MDGA1, ACTBL2, LRRC32, TMCC1, KANSL1L, HSPG2, IGFBP7, DKK1, CHEK1, MDC1, HBP1, PARD3B, LGALS8, KIAA1671, WASHC4, COL14A1, PXDC1, EBF3, HTRA3, GLUL, PRRG1, RASSF1, FOS, PROCR, CPS1, GAB2, RAPH1, ANTXR1, KANSL3, CADPS2, SAMD9, BMP2, COQ7, ZNF467, HAPLN1, CNKSR2, MAPK11, HOXA11, CPNE7, ZMYM2, ZBTB47, UQCC5, USP5, NEMP2, PIK3R1, B4GALNT4, KCTD18, ANKRD23, NRK, LCLAT1, ITPK1, ERG, SPSB1, TRAPPC5, DUSP11, CCDC34, GPC3, PDE1C, ISCU, SLC7A5, SEMA4D, FBXO32, ATP6V0E1, SVIL, SCARF2, KIF22, MCM2, PDGFD, ACAT2, TMEM59, CDC20, ADAM33, GRIA3, REV3L, ACVRL1, TUBB2B, SYT11, POFUT2, SLC39A6, KIFC1, BCKDHA, KLF10, B2M, GPR137B, LARGE1, PKD1, PPFIBP2, CD276, MFRP, SNX6, NAAA, NDN, CLEC3A, ZNF2, FBXL7, UNC5C, POLE, HSD17B2, CLEC14A, CDH6, MTMR7, ECT2, AURKB, EHBP1, PODXL, PLSCR4, GGT5, SHF, DOLPP1, LPAR6, DDA1, MELK, PRSS12, PCNX3, GFRA1, PNP, CACNB3, L1CAM, HTT, PXK, KLHDC2, CNTNAP3, PTGDS, ZNF548, MYOM1, RAB8B, CEP95, NCS1, COBLL1, KIF21B, KLF13, CNTNAP3B, TMSB15A, WEE1, PPFIA4, APLP1, NDC80, FKBP14, TIGD2, LRP8, MITD1, VLDLR, NRP2, PLA2G3, CSF1, MAGEA12, TGFBRAP1, PRKD1, ADCY9, FXYD5, SMAD6, ZBED5, ATP13A2, TRIM24, TNC, COPS6, ZNF175, PIK3R3, GADD45G, MEF2C, CAPZA2, SYF2, IL4R, JADE1, GALE, CXXC4, RTKN2, PTK2B, SGK1, RNF41, NFIX, HMGA1, MAGEH1, MAP3K2, NEDD4L, LANCL2, GTF2H2, HELLS, IDI1, TRAPPC13, ELFN2, LRP4, FBXL19, MFF, OXCT1, PLAGL1, MCTP2, IFIH1, EPB41L1, PDK1, SNCG, SEPTIN4, DIAPH3, WIPF1, SLC35F5, RSBN1L, STIM1, CRABP2, TYMS, TEF, LAMA4, SH3RF3, MLLT3, ANGPTL2, RPS27L, EPS8L2, G6PD, CCDC71L, KIF26B, ACCS, PLBD2, MAP2K5, SCG2, EPS15, CLK4, SNX18, LURAP1L, PRX, PDE10A, ACTA2, VPS26B, HPS1, DPPA4, TCEAL1, CAMK2N1, TMEM158, MTSS1, CYB5D1, TRIM46, CAPN3, ETV1, LFNG, FANCI, JUN, CDC42EP3, TRIM4, GPR176, FBLN1, MFGE8, CXADR, AK3, RAB2A, HMCN1, ZNF7, DNMBP, WHAMM, TMEM184B, TCEA3, ACSS2, ACTL6A, RPN2, BHLHE40, DIAPH2, RAC2, SULT1C4, KCTD15, SRRM3, FRAS1, ABCA2, PIK3CA, SLC12A8, MAB21L2, KAT2B, CREBRF, SPON2, PLCB4, MTA2, PLK1, GABRG2, CISD2, SLC35F2, EPB41L5, ERLIN2, EFNB2, TSHZ2, GLRX, PLEKHA2, DENR, VIM, NUB1, CALD1, CELSR1, PHLDA1, SLC2A12, ABCC3, TTC39B, HYOU1, IMPA2, POLR3B, FRY, FOXJ2, MTHFD1, ELMOD3, SLC6A9, USPL1, MT1E, DYNC2I2, FLCN, RNF144A, ZDHHC17, PCDHA10, TFPI2, LPCAT4, SMOX, BMPR1B, ORC1, VARS1, DUSP10, ZNF22, LPCAT3, LRRC58, PUS7, SFXN2, KIT, CHORDC1, SLC2A1, DSG2, HCLS1, VWA5A, DUSP22, CPXM1, TMEM154, IGF1, PPARG, LGALSL, SELENOP, STMN1, GPD1L, TNS1, ZNF514, TUBGCP6, ZC3H6, DNAJC15, DNPEP, CENPE, FCHO2, TMEM88, DZANK1, IRAG1, TMEM9B, IKBIP, PLAT, ADGRV1, RNF103, ADGRL3, CENPU, SAMD5, RETSAT, MAP2, CSNK1D, FABP3, LDHA, SMAD9, ALKBH3, LZTS1, KIAA1549L, DNAJC9, NME1, KDM7A, ZNF654, PMAIP1, SELP, GUCY1A1, NCOA5, NET1, C1S, SEC31B, MCM5, RB1CC1, RARA, LAPTM4A, LRRC4C, ELSPBP1, ZNF397, SH3BGRL2, SLIRP, VEGFA, ALDH4A1, TMEM185B, PDZD11, MAT2A, ELF1, RALGAPA2, POLR1E, FEN1, NME7, BNIP3L, FADS3, ZWILCH, PLEKHF1, MVD, TMEM127, SSR1, BCHE, LIMCH1, GINM1, SLC4A3, POLE2, HFE, TSLP, F11R, DLL4, LRCH2, ATP2C1, KCNC4, LAYN, SLC40A1, MFAP4, KDR, SLC43A2, RFTN2, COL12A1, SPAG5, RASAL2, CAPN1, GCLM, JAK1, CNIH3, INMT, EPHA7, PSAP, EDEM1, PDZRN3, TENM4, NEXN, PCCA, LDLR, COL4A5, AK5, METRNL, SP3, KSR1, TRIB1, NDUFS6, HSD17B11, ADGRA2, SPDL1, CLK1, AMD1, CCT5, FAM111B, DTD2, BAMBI, EEIG1, MAOA, CYP20A1, HSD17B6, ZNF706, SLC7A2, FRZB, PLIN2, MCCC2, CNOT11, PLPP4, NALCN, TRIB3, LIMS2, NPR3, CRYAB, MASP1, SMAD7, MVK, PDE1A, HEY1, GBE1, PRPS1, CD99L2, HPSE2, MAP4K5, YPEL4, MYZAP, TMEM183A, MCM10, ATF1, KLHL14, IFT70A, PDGFRL, GOLM1, HLA-F, NAB2, LCTL, FDPS, MSMO1, CORIN, TK1, OSTM1, ANGPT2, MOSPD1, PHLDB2, SIK2, AGRN, SULF2, PTN, PLCB1, TUSC3, PIP4K2A, BAX, AFTPH, LIPG, PDGFRB, ZNF585B, DPP4, CYP2E1, WDR27, CANT1, ARL3, PAG1, LDLRAD4, RMND5A, LANCL1, SETD6, ARHGEF37, NES, TBC1D20, LAMB3, IRAK1, DIS3L, THRB, NR3C1, NOMO2, NSG1, APOL6, HBD, HNRNPA1, WNT5B, PFAS, NFIL3, TMEM8B, SYBU, GBP1, MANBA, NPAS3, GLS, PIF1, TPM1, ACLY, CDKN2AIP, NUDT3, NCAM2, PTPRG, SNTB1, SDC1, GOT2, SOX11, MMP11, NKX2-5, SPAG16, PPP1R12B, ZBTB16, LAMA3, EPDR1, CCDC142, NBR1, HOXA13, ANKRD49, SPATS2, LYPD6B, NAA25, POP1, TCN2, GLMN, ERCC6L, MLLT11, RAP1A, SRPX2, DYNLT3, TUBB, ALDH3B1, STXBP5, STMN2, EDIL3, FLNC, EMP1, WDSUB1, HOMER1, CAMK1D, ZBED1, MAT2B, AVPI1, PCDHGA11, SEMA3C, ADGRG1, ANAPC7, CDR2L, BMP4, SLC22A15, CXCL12, LBH, RAD51AP1, ATP6V1B2, BCAR3, DUSP6, ARL4C, RBPMS2, GULP1, EPS8, ADAMTS1, CBX1, TP53I3, ABCB1, PHTF1, GINS1, COL3A1, NCAPG, NPY1R, DIP2C, SLITRK5, FERMT2, SH3BGRL3, LMNB2, GABRA2, POFUT1, SEC14L1, MAGED4, CCNE2, CACHD1, MOAP1, HR, SQOR, SPRYD3, ABCC10, SLC14A1, METTL6, RGS3, TCEAL4, UGP2, OCIAD2, EGR1, ZNF711, SPTAN1, CHSY3, PRMT1, DCTPP1, TCF19, OSR2, DEPDC1B, VPS26C, PGK1, DUSP3, SCARA3, INSIG1, EHD1, C4A, SLC66A3, TNFSF15, ENTPD6, CEBPG, FAIM2, BEX1, PELI1, UAP1L1, ITGA10, OSBPL1A, BZW2, LPL, MARCKSL1, TUBE1, TMEM117, NOAZFP, LMNB1, PIGH, FILIP1, FGF7, GCLC, PCDHB10, TUBB2A, NEDD9, VPS54, CCDC86, CRISPLD2, TUBA1C, PCMTD1, CARS1, SLC7A14, MALL, PCDHA7, ZNF804A, HHAT, MSN, MBNL2, SSTR1, PAK3, SIPA1L3, FOXM1, HOXB9, PPM1F, N4BP2L1, ZNF286A, SIRT1, EIF4E3, CYBRD1, SWAP70, PIGA, RHOB, FSIP2, SLC25A5, PROM1, NPY5R, HADHB, TMC6, CHML, CCNK, CNTN3, ABRAXAS1, ODAD2, CIRSR, LXN, LYSMD2, SPG21, UBL3, ZNF469, PJVK, TMEM100, CXCL6, MYLK, B3GALT2, PCGF5, CYSTM1, ADAMTS12, SNX9, SYPL2, ACACA, GLI2, DIO2, MTR, CAMK1G, FANCA, CACNA1H, TXNL4A, GAB1, STK26, TRPC3, SNRNP40, RAB23, GPX3, FHIP2A, BRD1, CNBP, KPNA2, BTG1, IFNGR1, SH3YL1, HDAC5, LTBP4, TACC1, POU2F2, GOLGA6L9, AURKA, INPP4B, SHB, NCEH1, RBPJ, SERINC5, MCAM, FAM120A, PTK7, ZNF333, AP3B1, ABHD15, GPR137, FAM110B, RSPO3, SCN9A, CYTH3, MRPS18A, TRIP13, HK2, TTC32, ADARB1, CCN2, GALNT3, SLC16A12, LRP1B, RAB27B, NPY, HACD3, EPHA4, DUSP4, NAALAD2, VAMP2, SEL1L3, RARRES2, LAMA2, MACROH2A2, ZNF770, TYMP, IGIP, SERPINB7, NACC1, RCHY1, MTARC2, ADGRL2, DACH1, SREBF1, TRIM35, NIBAN1, WNT2, CYP2U1, TNFRSF10C, SPIRE1, NID2, APCDD1, NPAS2, WDFY1, PLOD3, BMP6, SLC38A1, RAN, DBF4, A2M, ZNRF2, ADAMTSL1, RFTN1, HIC2, PPP4R3B, CLU, LIN28B, KCNN2, UBE2B, PTH1R, MCU, GALNT4, DDIT4, BICRAL, SLC2A4RG, SRXN1, TAPT1, LSM7, FAM193B, RHBDF2, SLC19A1, MAMLD1, LDB2, MAPRE3, ICA1, RFLNA, ANLN, LAMTOR3, IRF2, SCNN1A, ADAMTS19, MET, DIRAS2, FBXO25, ALDH1L2, PIK3C2B, ERCC3, ATP6V1G1, PHYH, ANKH, PCBP2, PAPLN, WARS2, PLXNA2, HUWE1, SHISA2, TACC2, CEP55, ADM2, CYP27A1, RHOBTB1, RMDN2, PLAC8, ETS2, CKAP2L, CAT, RAB27A, ANO4, CD163L1, MYNN, MOB4, RNF182, GAP43, VPS50, SPTLC2, PXMP4, MCM7, COQ8A, TLR6, FBXO33, NCAPH, MDGA2, HOXB2, NCAPD2, CBX5, NALF1, ZBTB38, SYNPO2, ABCB9, VDR, SLC16A7, MARCHF7, LSAMP, PLPP3, FBLN2, HEXA, SMARCC1, MXD1, ARHGDIB, ABHD4, BRIX1, IRAK2, C1QTNF7, FLVCR2, PPAT, NFKBIA, ENO2, GUCY1B1, KIF20A, GALNT7, CPEB1, GRAMD2B, CHPT1, BHLHE41, MYH15, KCTD12, MRS2, DEPDC1, TTC14, FOXP1, NR2C1, TNFRSF10A, FEZ2, ANGPTL4, PKDCC, NETO2, RAB11FIP1, CTDP1, PLEKHA1, DCBLD2, ZNF75A, DCN, ULBP3, SLITRK4, GALNT6, GRIA4, RGS11, MAN2A2, SYDE2, NPTN, LRATD2, EHD4, PDPN, KLHL29, KLHDC8B, SERPINB9, NRN1, COL11A1, AHCYL1, GATA6, FGFR1, ACVR1, CENPF, PTGR3, ZBTB10, STK17A, DPF1, PLPP1, LEPR, KBTBD8, COA1, TRAF5, IL27RA, CDIPT, ESCO2, LYRM1, RASSF7, BUB1B, NUDT15, CRIPT, HEBP1, TANC1, TLN2, GEM, MICA, TM9SF2, PTPN4, PCCB, CDCP1, SCARF1, SYTL5, NAV2, GMIP, A4GALT, GLG1, PLK4, ZNF37A, APAF1, HAS2, S100A10, GANAB, PDCD4, COL8A2, NBL1, KREMEN1, PRDX6, DNAH5, GAS7, NFE2L3, DHRS4L2, CTSO, BMI1, NLE1, BIRC5, CAVIN2, SLITRK6, TRAK2, GCFC2, AKR1C1, WDR86, JAG1, EAPP, AEBP2, CELF6, CTSB, ALX1, CHRM3, ZBTB18, ACVR2A, SUPT7L, LIPA, NPNT, AHNAK2, EGFL7, ADI1, NTM, ATXN1L, DACT1, IGDCC4, RBM20, SAMD9L, ATAT1, INTS4, KIF16B, APPL2, RAB3D, CACNA1C, CADM4, MED13L, CNN3, ZFYVE9, IP6K3, PLK2, DNAJA4, EPM2A, HS1BP3, HOXB13, CCDC68, GINS2, IGDCC3, RGS5, SFMBT2, ASAH1, PINK1, MYOCD, KRT8, RGS17, ASNS, LSS, CDH10, PRXL2A, WDR4, SORD, GOLGA8B, JPH2, NUPR1, RASSF5, PDE11A, HEXB, PPIP5K1, CGNL1, DPP7, BRMS1L, CRTAP, PSAT1, GRIA1, SH3BP1, HNMT, DAAM2, TTC39C, CREG1, CRMP1, TNFAIP3, ANKRD37, KIF15, GARRE1, ALPK3, ZXDA, UBE2C, CPE, S100A6, HIP1, SEPTIN5, RAB29, ARPC1B, SNTA1, S100A16, LRATD1, MAP1A, ACTR1B, ZNF710, PBX1, ALDH1A1, HPCAL1, PDHX, PEAR1, CPZ, RABEPK, NPM3, FSTL3, PARP1, CDCA2, DHRS3, SHMT2, MALT1, CERT1, RNASE4, SAP30L, DHCR24, GSE1, SRPX, AMMECR1, REC8, UBE2D3, ECE1, FABP5, SBSPON, ZBTB44, ASB1, CD47, PCDHAC1, TRPC4, SEMA3A, ARHGEF25, TENM2, CTIF, ST3GAL1, CNPPD1, GAL3ST4, FABP4, SCRIB, DTL, ARRDC4, TTLL6, RNF149

Column: NIHMS1003476-supplement-Data_S2.xlsx-mSMC_vs_imSMC-GENE_NAME
Caption: RGS5, MCAM, and CD248 with no or minimal upregulation of SMC genes (Figure 3E; **Data S2**)
Genes (1128): SYNPO2, NDST2, TEF, ZNF766, INTU, UCHL1, HSD3B7, TTC28, DNAJC22, TRDMT1, LRRC32, RANBP3L, BNC1, RELB, TRMT2A, TPST2, ANGPT2, TNFAIP3, SCG2, INTS10, ITPK1, GATA2, L1CAM, SEMA6D, CCND1, ANKH, TENT5A, GSDME, RAB3B, YRDC, CLN5, NR2F1, ZNF367, OSGEPL1, GSTM3, PLAT, FOXC1, HSD17B6, FASN, PXK, PSAT1, CLU, ZNF880, TENM2, PLK1, AKR1C3, BCL7A, CPT1A, SERPINB9, THBS1, C5orf15, KIAA0930, TMBIM4, TGFB3, CLDN11, LRIG3, TMCC2, PXMP4, TUBA4A, FMN1, DENND3, PRAF2, ITGA2, HSD17B11, FBXO41, ATP2B4, PPIP5K1, KRT80, UBALD2, KAT2A, CNTN3, HTR2B, MAMDC2, HSPB7, BAG2, SWAP70, AEBP1, NDRG1, AMIGO2, MYL9, LRP8, SIK1, NPNT, EZR, SYF2, NUSAP1, LOXL4, ROM1, FSTL3, NOA1, ACTG2, TIMP4, DES, RESF1, LTBP4, TMEM87A, NBPF1, PDGFC, GEM, TBC1D4, ELOVL2, ALKAL1, MFHAS1, CELF2, RNF138, OXTR, SLC6A17, PABPN1, ELSPBP1, MAP4K3, BBS10, PPWD1, BCO2, ANKRD1, ANGPTL4, SPRY4, NEFL, DET1, TMEM60, PCBP3, FIP1L1, CXCL6, PPP2R2B, LPIN2, PAN2, NASP, FOXRED1, CSNK1D, TWIST1, TTLL7, RPL14, ULK1, TM9SF2, IFITM2, DAAM2, PPP1R14A, PDCD1LG2, ITGA7, KIF1C, FNTA, PODN, ITGA4, NEK3, JAM2, PHLDA1, LNX1, CTSC, COL8A1, GPX8, MEN1, SYTL4, RGS1, ABHD5, IL6, LDLR, PDE7B, TNNT1, DEPDC1, EFNB1, GALNT11, SBSN, IL4R, RAB3IL1, ARL6IP6, PLXNC1, PIM3, DAGLB, CISD2, MED26, SORBS2, FABP4, CCDC81, VANGL1, ADAM23, ARID5A, CRYAB, MTCL1, NYNRIN, MYRF, ATP1B1, ETV1, H1-2, MTCL2, ELP2, LTBP2, EMP1, SLC2A1, BAIAP2L1, NETO2, PLAC8, H2BC21, ERICH5, TNFSF15, OPN3, PDE1A, SPINT2, SEMA3C, HSPB6, TMPO, TP53INP2, H2AC19, COL1A1, EVI2A, LINGO2, KIAA0513, ALDH1A1, ANXA8, CREB3L2, NXN, UBE2D3, TRIL, HSPB8, WNT2B, PPL, TMEM100, UBA7, TRIQK, DKK3, CD200, GDNF, ICAM5, FKBP7, AGTPBP1, ELP1, ZNF469, TNC, SNX5, CCDC69, HIF3A, NUBPL, MKI67, WFDC1, CEACAM1, ACER2, PYGL, INTS9, KIF22, EEF1B2, MAP3K1, LEO1, TRIB2, DNAAF4, SEMA4C, GLT8D2, TRO, CTPS1, MX1, NFE2L3, RPL6, PLEC, NCAM1, CCNL2, AMN1, ANK3, KLF9, OSBPL10, DEPP1, SLC25A10, SLC16A14, MEDAG, ARRDC4, TMTC1, EIF2AK1, TNFSF10, GAREM1, ACP1, CD24, ICAM1, DTNA, NTM, MARCHF8, CMKLR2, SYTL5, BZW2, APBB2, KLF4, ATP8B4, CSRNP1, RIN2, IRS1, AVEN, ERV3-1, SLC2A13, IL32, ALDH7A1, CABYR, VCAN, IGFBP6, STMN2, PAPPA, PDE4D, LUM, MTURN, PLXNB3, BST1, TGIF1, UGP2, ETV5, ZNF706, PAG1, MAPKAPK5, HNRNPA1, PRRG1, PEA15, CEP95, TSPOAP1, DUSP4, MT2A, FLNC, TUBB2A, RHBDD2, PHC2, CLDN1, AFAP1L2, C11orf96, BCL2L13, FSCN1, WDR19, TLE1, SLC39A6, UXS1, KLHL38, RASSF7, IGF1, CCN4, HOXC8, PRNP, FKBP5, RPL22, HBEGF, GNB5, SPSB1, SLC22A5, C4B_2, MAP3K7CL, SUPV3L1, FAM219A, BTG1, ID2, MXRA5, RASL10B, SCUBE2, GREM1, COPS8, FJX1, LMCD1, C16orf46, MCAM, FGF1, HMGB3, FZD7, TSPAN31, KYAT3, KAZALD1, CRISPLD2, C6orf132, RNF121, RAP2C, HACD1, PTPRQ, TGM2, ADORA1, INHBB, ANXA3, ZNF506, ENTPD1, CLASRP, POLR1F, SRC, RAB30, ITGA3, MCFD2, ENC1, IVNS1ABP, TNS2, EFEMP1, RFX2, DIO2, C14orf132, PHACTR4, FBLN2, DIAPH3, NCAPG, MCM3, TSPAN15, SOD3, VSIR, KCNN2, ATF3, RBMX, LMNB1, COX18, USP54, STARD13, SMAD7, SLC2A10, CDCA7L, RPL26, STIM1, DISP1, SFMBT2, ZFHX4, RPRD1B, HNRNPC, HAVCR2, ADSS1, TRIM58, CDK1, MICAL3, CAMKMT, PLPP4, MEST, ANKRD52, MDK, MCM7, SMIM19, TRIM35, CGNL1, PCDH9, ALOX5AP, EEPD1, PEDS1, BEX4, NPTXR, FAM111A, POSTN, SLC2A12, AP4M1, NT5E, LAMA3, STK17B, MED17, WDR72, CNN3, STK38, BTBD3, IFI30, BHLHE41, ZC3H12B, BUB1, DCN, GAS7, AHNAK2, ADD3, ACTA2, EPHA2, SSR4, NANS, CXCL1, ZBTB47, CTDSP1, RAVER2, RIN3, MYOCD, FHL2, MATCAP2, DSC3, IRAG1, PLPP3, FMNL1, ITM2B, KLF13, BRCA1, GUCY1A2, NCS1, MPC2, SLC2A5, SNCAIP, COL12A1, MBP, CYTH1, TBX2, ZSCAN2, LIPG, ARHGAP1, JPH2, SERPINE2, TOP2A, GULP1, SPEG, THBS2, THBS3, RASGRP3, ART3, H6PD, SCO1, GBE1, CNTNAP1, PCLAF, SPIRE2, TUBB6, PIK3CG, MSANTD2, SERAC1, UTP3, DPY19L3, IDI2, PRC1, MARVELD2, UNK, KBTBD3, PIGB, SERTM2, NCDN, BTF3, CNNM2, TSPAN18, WDR36, CAV2, H3-3A, HMG20A, TTLL6, GDF6, PRKAA2, NFE2L2, FOSL2, LPAR1, ABCA5, PEG10, MMP14, TUBA1C, CNN1, FAM89A, PDK1, C1QTNF1, NEK5, PRR16, PSG4, MLLT11, COBLL1, NAB2, EHD3, CAV1, JADE1, CORIN, TMEM47, NHSL1, GCSH, HSPB3, PMP22, SLC16A12, A2M, CCDC71, C4A, TYRP1, FBLN5, TACC3, STC1, BTG2, ANAPC15, PCYOX1L, DCLK2, RGS4, USPL1, HAND2, EPS8L2, VASH1, MSMO1, ADM2, PID1, RSL24D1, NPC1, ANGPTL2, FRZB, ADAMTS16, SMIM29, PABPC4L, RASA3, CHIC2, TNNT2, CETN3, PDGFRA, FABP3, PITPNM3, CASP4, CCDC102B, CAPZB, SPRED2, ALDH1A3, PRKAR2B, PCDH10, KLHL29, CYP27A1, DMTN, SNTA1, ALDH1B1, F2R, SLC37A2, CREB5, FGFBP3, TRIM63, LDLRAD3, HSD17B2, ZMAT3, VTN, C5, DPYSL2, PLBD2, CLSPN, ALS2CL, GMCL2, SLC39A8, SERTAD4, PITPNM2, CCDC25, GPR137B, TGFBR2, TSEN2, TCF3, COTL1, ITGB5, ADAMTS15, FBXO32, PDE9A, BDKRB2, NTF3, CA12, TGFB2, OARD1, COX8A, TMEM39A, PTPRA, NOL3, DNMBP, SLC6A9, HSPG2, SLC39A11, CAMK2N1, IFNGR2, IL1R1, LXN, OCIAD1, SELENOP, LRRC8C, H2BC12, GALNT5, SLC44A1, KIF20A, ABCD2, PPIC, OSBPL1A, KLHL18, CPSF4, LPAR6, DUSP1, PRAG1, MYH3, MYH9, GLI3, SNTB1, S1PR5, CAP2, TUFT1, SRPX2, PER2, ATMIN, ARPIN-AP3S2, RRM2, CCN2, GGT5, PCDHAC2, DLGAP5, ACSS1, C1GALT1C1, GDF11, ADAM33, ADA, SULF1, NRP1, DRAM2, BCKDHB, ZNF16, IMPA2, IRS2, PKIG, CIB2, PDIA4, AKR1C1, GPX3, CD1D, SQLE, BCL10, DMD, PPP1R3G, CEP78, WBP1L, COLEC10, SARM1, ADI1, SLC4A3, ELMO2, OLFML2A, AFAP1L1, CALB2, IL18R1, DLG4, LSM12, MARCKS, USP3, TRIB1, ZFHX3, TP53I3, STK26, MET, CCBE1, MTUS1, DLG3, ZNF680, FPR3, TNFSF18, CITED2, PTGDS, DDOST, ARHGAP10, LSS, SPTBN2, COL6A3, PRUNE2, GPC6, FADS3, TPD52L1, NDST1, SALL1, MGLL, ABHD17C, CARD10, DSTN, PDGFA, HBD, ADAMTS7, KITLG, RGS5, CD274, DUSP6, ROR1, PKIA, FIBIN, MIS18BP1, TTC38, NABP1, APLP1, C1orf198, TXNIP, CSPG4, PRSS35, CSGALNACT2, GDAP1, SNRPD1, MMP24, OPHN1, GALNT18, H2AC6, ZNF404, HS3ST3A1, ING5, SGK1, EXOSC3, ILF3, IGSF10, DMPK, SEMA3E, SACK1D, TNFRSF21, SUCNR1, AHRR, ADAMTS19, CCNB2, MBNL3, BMP6, ANKRD13A, THRB, NUAK1, EGF, PRLR, IL1RAP, RAB27B, GCH1, KHDRBS1, B3GALT2, TYRO3, DGKD, GNG2, FHL1, MAGI1, STXBP2, TRAF3, GSE1, PDE11A, PXYLP1, TMEM69, IFI6, NCAM2, ARHGAP18, DYSF, NEDD9, LOX, UNG, MICOS10-NBL1, LMNA, SOCS2, PAMR1, ANO4, MYH11, TMEM192, FAM124A, PTGES, SLC16A5, POC1B-GALNT4, SYNPO2L, TMCC3, UNC5B, TLR4, IGFBP3, TMEM243, SYPL2, SLC38A1, TPM2, DPYSL3, KLHL25, EHMT2, GRIA1, BMPER, EPS8, BDNF, COL16A1, SLC14A1, CWF19L1, NAMPT, PTGER2, HSPA14, SCNN1A, CDKL2, PDIA3, RASL11A, TMEM119, RFTN1, TTC7A, PSPH, SSC5D, CHEK2, PLN, FAM135A, EGR2, CXCL8, ARHGAP6, RDH13, BLVRB, C2orf68, PEX26, C22orf23, NUDCD2, ABT1, AMMECR1, PPP1R12B, PDZD2, TIPE3, CCDC80, RPS6KA2, PLEKHA7, ARVCF, SLC7A7, SETD6, ACOT2, P3H1, C17orf58, MAGEH1, SLA, ADARB1, SLC23A2, PDGFD, SORBS1, AGAP4, TPPP, ABHD4, C1QBP, PRKCA, DNAJA4, PLCD3, NFKBIA, EOGT, CDH11, MGP, ASIC1, TNFSF4, TMEM9B, KCTD15, YPEL4, VCAM1, CHI3L1, MEGF6, CASZ1, GPC1, LDAF1, DGKA, TBPL1, KLF15, ZWILCH, PTX3, CARD16, G0S2, HAPLN3, SVEP1, MAF, ACHE, ISCU, RAB23, TACC2, KAT8, PDZRN3, DNAJB11, PRR3, CYC1, NREP, NCAPD2, PHOSPHO2-KLHL23, ZNF175, NR5A2, CSGALNACT1, FLVCR2, ZNF521, GRIK2, SECISBP2, GPN3, IFT88, OTUD1, FLNA, SMIM3, RHOU, MFAP2, NNAT, KCNK6, ANKRD18B, TNS1, TFPI, DDAH1, GPNMB, COL15A1, STOX1, TMEM178B, SLC38A4, RASSF2, LRRC2, TSPAN6, SPOCD1, TOP3B, ACOT1, THSD7A, METTL23, TEK, P4HA1, NDUFA12, SPRY2, IGF2, CCDC59, SURF4, DACH1, ZNF503, S1PR3, CES3, TXNDC5, ATRNL1, SYNC, SORD, TMCO4, SLC25A5, IFT122, ID1, TYMS, AGPAT4, EIF3M, LIFR, BIRC5, CTNNAL1, MST1, GYPC, MMP2, MOXD1, AKR1C2, MCM5, ZNF395, CDKN1A, TAGLN, IGFBP4, ERRFI1, TM7SF2, CCDC85C, C1QTNF7, ARL4D, RBMS3, TRPA1, RGS2, PTPRF, MAPK14, PIP4K2A, PYCR1, ITGA8, MAP6, PLSCR4, F3, FSTL1, MCM8, LIAS, MRAS, SEPTIN6, TPT1, GPR39, ANXA2, SLC1A3, TOB1, PACSIN3, MYO10, IGFBP2, ADPGK, AASS, NOP53, ATP7B, ELK3, ATP8B1, OSTC, PLEKHO1, NPAS2, SERPINF1, GAREM2, MMD, RCHY1, TEX2, SCAMP4, MAP3K4, SFRP1, UTP25, PRPF40B, TPCN1, RNPC3, L3HYPDH, SPTLC3, TSLP, AQP3, RUVBL1, F2RL2, RPL15, TIMP2, TBC1D1, TPD52, CPA4, CFI, CENPF, ABITRAM, EGR1, NALF1, TMEM141, LIF, TGDS, MAML3, NEO1, PLK3, NDC80, GALM, CSRP2, KBTBD8, HMGA2, RFC4, RCC1, HDAC9, SSTR1, TNFAIP8, MANBA, UBASH3B, MRPL1, RUNX2, PTPRH, OTULINL, CNTN4, FLRT2, PARM1, NEFM, GDPD5, TTPAL, PCDHB5, EEIG1, RBM22, APCDD1, EMILIN3, SRSF8, RPP25, ZNF254, EIF1AY, TEX261, SGMS1, SHC3, IL6R, CSRP1, VAMP2, PDK4, MKX, KLHL30, C12orf75, SMTN, PLEKHG2, KRT8, APH1A, DRAM1, LTV1, UVSSA, PLCB4, SEMA7A, AVPI1, CYRIA, ORAI3, SPAG5, APLP2, PPIL3, STARD3NL, MELTF, CDH2, PDP1, RPS25, LDB2, PRPS1, SAMD11, ARNT2, WDR54, ITGA6, BMP4, CDH13, DYRK2, ST3GAL5, LAMA5, SPRY1
